Paper: PMC2731007
Gene lists read by software from the paper's tables and supplementary files (Rummagene). Names were converted to human gene symbols, whatever the organism studied; row order is not kept.

Column: v1.xml-Table_4-Prototype_B95-8
Genes (7): AGT, GAA, GLS, GUCY2C, PCYT1A, QPCT, TSHZ1
